Paper: PMC8285469 (part 2 of 2)
Source: Rummagene, which extracts columns of genes from supplementary tables. Genes are given as human symbols even where the study used another organism, and not in the table's order.

Column: 41389_2021_338_MOESM2_ESM.xlsx-common_signature-Ensemble_id; 41389_2021_338_MOESM2_ESM.xlsx-common_signature-Ensembelid
Caption: the parental cell lines and the Sorafenib-resistant cell lines (Suppl. Fig. 1d; Suppl. Table **I**)  Supplementary Table I
Genes (784): A4GALT, AARS1, ABCC3, ABCD3, ABHD17B, ABR, ABRACL, ABTB2, ACADL, ACSL3, ACSL4, ACSL5, ADAMTS19, ADCY10, ADCY3, ADGRB2, ADM2, ADORA2B, ADRA2C, ADTRP, AFAP1, AFP, AGFG2, AHNAK2, AHSG, AIFM1, AK5, AKAP12, AKNA, ALDH1L2, ALDH3A2, ALDH3B1, ALDH8A1, ALPK1, AMIGO2, AMZ1, ANAPC16, ANGPTL3, ANGPTL4, ANKRD42, ANKRD44, ANP32E, ANXA1, APOC3, APOH, APOL6, ARHGAP11A, ARHGAP40, ARHGEF26, ARHGEF39, ARMC9, ARSI, ASIC3, ASNS, ASPHD1, ASPM, ATAD2, ATAD5, ATF4, ATF7IP2, ATL1, ATOSB, ATP2A3, ATP2B2, ATP6V0D2, ATP6V1A, AURKB, AXL, B4GAT1, BCAR3, BCL2, BCLAF3, BCO2, BDH1, BEST1, BEX3, BHLHE40, BHLHE41, BLM, BLTP3B, BMERB1, BMP6, BMX, BNC2, BOLA1, BPNT1, BRSK1, BUB1B, C19orf33, C8A, C9orf72, CABLES1, CACNB3, CACNB4, CALCRL, CAMKK1, CAPN2, CARD19, CATSPER1, CAV1, CBR3, CBX4, CCDC30, CCDC69, CCDC74A, CCDC74B, CCN3, CCN5, CCNA2, CCNB1, CCNF, CCT3, CD109, CD274, CD44, CD58, CDA, CDC25A, CDC25C, CDC42BPB, CDC50B, CDCA2, CDCA8, CDH2, CDK5RAP3, CDKN1A, CDKN3, CEBPB, CEMIP, CENPE, CER1, CERCAM, CFAP263, CFAP300, CFAP36, CFAP54, CHAC1, CHD1L, CHORDC1, CHST13, CIBAR1, CIMIP6, CIP2A, CKS1B, CKS2, CLDN14, CLDN6, CLIP1, CLIP4, CMBL, CMTM8, CNN1, COL1A1, COL4A2, COL4A3, COL4A4, COL7A1, COLGALT2, COPZ2, COTL1, COX17, COX5A, COX6C, COXFA4L2, COXFA4L3, CPA4, CPB2, CPN1, CPSF4L, CSDC2, CSE1L, CSF1, CSGALNACT2, CTH, CTNNBIP1, CTSE, CTTNBP2NL, CTXND1, CUX2, CYBRD1, CYP1A1, CYP27C1, CYP2S1, DAPK3, DBF4, DBR1, DDIT3, DDIT4, DDR1, DDX43, DDX60L, DEFB1, DKK3, DLAT, DLG3, DLGAP5, DNA2, DNAAF9, DNAH7, DNAJA1, DNAJC1, DNAJC10, DNAJC12, DNM1, DOCK8, DPYSL2, DSTN, DUSP9, DYNC1LI2, DYNC2H1, DYSF, E2F8, ECE1, ECT2, EDIL3, EEIG1, EGLN1, EIF4EBP1, ELOVL2, EMP1, EMP3, ENAM, ENDOD1, ENO2, ENSA, EPHA7, ERN1, ESAM, ESCO2, ETS1, ETV1, F13B, F2, F2RL1, FADS3, FAM114A1, FAM167B, FAM229B, FAM89A, FANCD2, FANCM, FCHO1, FERMT1, FERMT2, FHIP1A, FLNA, FLVCR1, FMO1, FOSL1, FOSL2, FOXC1, FOXE1, FOXS1, FRAT2, FREM1, FRMD5, FRMD6, FSAF1, FSIP2, FSTL3, GAB2, GALNT10, GALNT6, GAS2L3, GATA4, GBP3, GDI1, GFM1, GFOD1, GFPT1, GINS1, GLDC, GMPS, GNG12, GPAM, GPC3, GPR157, GPR176, GPX8, GRB10, GRHL2, GSN, GTPBP2, GTSE1, GUCA1A, GYG1, H2AC11, H2AC20, H2AC21, H2AX, H2BC11, H2BC18, H2BC21, H2BC4, H3-7, H3C4, HAPLN3, HASPIN, HBEGF, HDAC6, HECW2, HFM1, HIC2, HIGD1A, HJV, HK1, HKDC1, HMGN2, HNRNPA2B1, HNRNPM, HPX, HSD11B2, HSP90AA1, HSPA13, HSPA8, HTR1D, HTRA1, IARS2, IDS, IER2, IFI27L2, IFI35, IFIT1, IFIT2, IFIT3, IFT46, IGFBP6, IGFBP7, IL22RA1, IPPK, IRX5, ISX, ITGA10, ITGA3, ITPR3, ITPRIP, JDP2, JOSD1, JRKL, KBTBD8, KCNK6, KCNN4, KCNS1, KCTD16, KCTD6, KDSR, KIF14, KIF15, KIF18B, KIF20A, KIF26B, KIF2C, KIF3C, KLC4, KLF4, KLHDC7B, KNG1, KNL1, KNSTRN, KRT14, KRT16, KRT80, KRT81, KRT83, KRT86, KSR1, LAMA4, LAMB3, LAMP3, LARP6, LBH, LBR, LDAF1, LEMD2, LETM2, LFNG, LHFPL5, LIF, LIN9, LIPA, LMNB1, LONRF2, LOXL2, LRFN1, LRP11, LRP6, LRRC49, LRRN1, LRRN3, LSM3, LSM6, LTBP2, LTBP4, LURAP1L, LUZP2, MAD2L1, MANF, MAP1LC3B, MAP2K6, MAP3K5, MAP3K6, MAP3K7CL, MARS1, MATN2, MDGA2, MELTF, MEP1A, METAP2, METTL27, MICAL1, MID2, MIS18A, MIX23, MLPH, MMP7, MND1, MORC4, MORN4, MOV10L1, MPC2, MPP2, MRC2, MRPL11, MRPL16, MRPL57, MSRB3, MTARC1, MTCH2, MTHFD1L, MTHFD2, MTTP, MVP, MYH10, MYL9, MYO5A, MYOF, NAA50, NADK2, NAGK, NAT1, NAT8, NCALD, NCAPD3, NCAPG, NCAPG2, NCR3LG1, NDC1, NDRG4, NEBL, NEIL3, NELL2, NEURL1B, NFE2L1, NFKBID, NIBAN1, NIBAN2, NID1, NME4, NOD1, NPC1L1, NPHP1, NPY4R, NSL1, NTN1, NTN4, NTS, NUCB2, NUDT1, NUDT7, NUMBL, NUP153, NUP50, NUPR1, NUSAP1, OCA2, OCEL1, OIP5, OLFML2A, OLFML2B, OLFML3, OPTN, ORAI2, ORC6, ORM2, OSR2, OXCT1, P3H3, P4HA3, PAH, PAK5, PAPSS2, PAQR9, PARD6G, PARP1, PAX6, PBK, PCED1B, PCK2, PCLAF, PCNX2, PCOLCE2, PDE4B, PDK2, PDK3, PDLIM7, PDXK, PDZD7, PEAR1, PFKP, PGM2L1, PHC1, PHETA1, PHGDH, PHLDA3, PIERCE2, PIK3R3, PIM1, PIMREG, PIP5K1A, PKD1, PLA2G12B, PLA2G4C, PLAAT4, PLAU, PLAUR, PLB1, PLCB2, PLCD1, PLCD3, PLCXD3, PLD5, PLEKHA2, PLEKHG4, PLEKHG5, PLK1, PLXDC2, PLXNA3, PLXNB3, PNMA2, PNMA3, POLA2, POLQ, POLR2A, POP1, PPARA, PPIH, PPM1E, PPM1N, PPP1R14A, PPP1R15A, PPP1R18, PPP1R1A, PRC1, PRDM8, PRDX1, PRKAB1, PRNP, PRPF3, PSMD6, PSORS1C1, PSRC1, PTGDR2, PTGFR, PTTG1, PXDC1, PYCR1, QPCT, QSOX1, QTRT2, RAB11FIP5, RAB20, RAB31, RABAC1, RAMP1, RAP2B, RASGRP1, RASGRP3, RBM24, RBP4, RETSAT, REXO5, RFC3, RGCC, RGS2, RHBG, RHOC, RIDA, RILP, RIMKLA, RMI1, RND1, RNF19B, RNF41, ROR1, RPA3, RPL24, RRAGD, RRAS, RRP15, RSPH3, RUNX1, S100A2, S100A6, SACK1D, SALL1, SALL2, SARS1, SAXO4, SCML1, SCML2, SEC14L2, SEPTIN4, SERINC3, SERPINA10, SERPINA7, SERPINB6, SERPIND1, SEZ6L2, SFXN3, SGMS2, SGO1, SGPL1, SH2B3, SH3BP2, SH3RF2, SHCBP1, SHMT2, SIM1, SIM2, SKA1, SKA2, SKP2, SLC19A2, SLC1A4, SLC1A5, SLC22A25, SLC22A4, SLC22A9, SLC25A12, SLC25A15, SLC26A2, SLC2A1, SLC30A10, SLC30A4, SLC38A5, SLC41A2, SLC6A11, SLC6A9, SLC7A11, SLFN5, SLITRK6, SMARCA1, SMARCA2, SMC4, SMURF1, SNRPE, SNRPF, SNX10, SOCS3, SOSTDC1, SP100, SP140L, SP4, SP8, SPAG9, SPARC, SPATA20, SPC24, SPDL1, SPEG, SPIRE1, SPMAP2L, SPTLC2, SPX, SRC, ST3GAL6, ST6GALNAC2, ST6GALNAC3, STAM2, STAMBPL1, STC2, STIL, STING1, STIP1, STK10, STPG1, STX11, STX1A, STYK1, SULT1B1, SULT2A1, SVIL, SYN3, SYNGAP1, SYTL1, TACC2, TAF1A, TAFA4, TAGLN, TAP1, TBXA2R, TCN2, TCP11L2, TEC, TEP1, TGFB1I1, THBS3, THEM4, THSD1, TICRR, TIMP1, TIMP2, TIPARP, TIPE1, TMEM154, TMEM243, TMEM267, TMEM268, TMEM54, TMEM63B, TMEM65, TMEM92, TMOD2, TMPO, TMPRSS6, TNFRSF10C, TOMM70, TOP2A, TP53BP2, TRAF3IP2, TRAF5, TRAIP, TRIB3, TRIM38, TRIM7, TRIM71, TRMT10C, TRPC3, TRPV2, TSC22D3, TSLP, TSPAN1, TSPAN5, TSPO, TTC39B, TTPA, TUBE1, U2SURP, UBE2G1, UBE2T, UBP1, UCN2, UMPS, UNKL, USF3, USP13, USP54, VDAC3, VLDLR, VSNL1, WASHC3, WDCP, WDR13, WHR1, WNT5B, XIAP, XPOT, XRCC2, YIF1B, YIPF3, ZBTB16, ZDHHC8, ZFHX4, ZFP69B, ZG16, ZG16B, ZIC2, ZNF101, ZNF281, ZNF462, ZNF519, ZNF714, ZPLD1, ZSCAN26

Column: 41389_2021_338_MOESM2_ESM.xlsx-common_signature-symbol; 41389_2021_338_MOESM2_ESM.xlsx-common_signature-symbol_1; 41389_2021_338_MOESM2_ESM.xlsx-common_signature-symbol_2; 41389_2021_338_MOESM2_ESM.xlsx-common_signature-symbol_3
Caption: the parental cell lines and the Sorafenib-resistant cell lines (Suppl. Fig. 1d; Suppl. Table **I**)  Supplementary Table I
Genes (777): A4GALT, AARS1, ABCC3, ABCD3, ABHD17B, ABR, ABRACL, ABTB2, ACADL, ACSL3, ACSL4, ACSL5, ADAMTS19, ADCY10, ADCY3, ADGRB2, ADM2, ADORA2B, ADRA2C, ADTRP, AFAP1, AFP, AGFG2, AHNAK2, AHSG, AIFM1, AK5, AKAP12, AKNA, ALDH1L2, ALDH3A2, ALDH3B1, ALDH8A1, ALPK1, AMIGO2, AMZ1, ANAPC16, ANGPTL3, ANGPTL4, ANKRD42, ANKRD44, ANP32E, ANXA1, APOC3, APOH, APOL6, ARHGAP11A, ARHGAP40, ARHGEF26, ARHGEF39, ARMC9, ARSI, ASIC3, ASNS, ASPHD1, ASPM, ATAD2, ATAD5, ATF4, ATF7IP2, ATL1, ATOSB, ATP2A3, ATP2B2, ATP6V0D2, ATP6V1A, AURKB, AXL, B4GAT1, BCAR3, BCL2, BCLAF3, BCO2, BDH1, BEST1, BEX3, BHLHE40, BHLHE41, BLM, BLTP3B, BMERB1, BMP6, BMX, BNC2, BOLA1, BPNT1, BRSK1, BUB1B, C19orf33, C8A, C9orf72, CABLES1, CACNB3, CACNB4, CALCRL, CAMKK1, CAPN2, CARD19, CATSPER1, CAV1, CBR3, CBX4, CCDC30, CCDC69, CCDC74A, CCDC74B, CCN5, CCNA2, CCNB1, CCNF, CCT3, CD109, CD274, CD44, CD58, CDA, CDC25A, CDC25C, CDC42BPB, CDC50B, CDCA2, CDCA8, CDH2, CDK5RAP3, CDKN1A, CDKN3, CEBPB, CEMIP, CENPE, CER1, CERCAM, CFAP263, CFAP300, CFAP36, CFAP54, CHAC1, CHD1L, CHORDC1, CHST13, CIBAR1, CIMIP6, CIP2A, CKS1B, CKS2, CLDN14, CLDN6, CLIP1, CLIP4, CMBL, CMTM8, CNN1, COL1A1, COL4A2, COL4A3, COL4A4, COL7A1, COLGALT2, COPZ2, COTL1, COX17, COX5A, COX6C, COXFA4L2, COXFA4L3, CPA4, CPB2, CPN1, CPSF4L, CSDC2, CSE1L, CSF1, CSGALNACT2, CTH, CTNNBIP1, CTSE, CTTNBP2NL, CTXND1, CUX2, CYBRD1, CYP1A1, CYP27C1, CYP2S1, DAPK3, DBF4, DBR1, DDIT3, DDIT4, DDR1, DDX43, DDX60L, DEFB1, DKK3, DLAT, DLG3, DLGAP5, DNA2, DNAAF9, DNAH7, DNAJA1, DNAJC1, DNAJC10, DNAJC12, DNM1, DOCK8, DPYSL2, DSTN, DUSP9, DYNC1LI2, DYNC2H1, DYSF, E2F8, ECE1, ECT2, EDIL3, EEIG1, EGLN1, EIF4EBP1, ELOVL2, EMP1, EMP3, ENAM, ENDOD1, ENO2, ENSA, EPHA7, ERN1, ESAM, ESCO2, ETS1, ETV1, F13B, F2, F2RL1, FADS3, FAM114A1, FAM167B, FAM229B, FAM89A, FANCD2, FANCM, FCHO1, FERMT1, FERMT2, FHIP1A, FLNA, FLVCR1, FMO1, FOSL1, FOSL2, FOXC1, FOXE1, FOXS1, FRAT2, FREM1, FRMD5, FRMD6, FSAF1, FSIP2, FSTL3, GAB2, GALNT10, GALNT6, GAS2L3, GATA4, GBP3, GDI1, GFM1, GFOD1, GFPT1, GINS1, GLDC, GMPS, GNG12, GPAM, GPC3, GPR157, GPR176, GPX8, GRB10, GRHL2, GSN, GTPBP2, GTSE1, GUCA1A, GYG1, H2AC11, H2AC20, H2AC21, H2AX, H2BC11, H2BC18, H2BC21, H3C4, HAPLN3, HASPIN, HBEGF, HDAC6, HECW2, HFM1, HIC2, HIGD1A, HJV, HK1, HKDC1, HMGN2, HNRNPA2B1, HNRNPM, HPX, HSD11B2, HSP90AA1, HSPA13, HSPA8, HTR1D, HTRA1, IARS2, IDS, IER2, IFI27L2, IFI35, IFIT1, IFIT2, IFIT3, IFT46, IGFBP6, IGFBP7, IL22RA1, IPPK, IRX5, ISX, ITGA10, ITGA3, ITPR3, ITPRIP, JDP2, JOSD1, JRKL, KBTBD8, KCNK6, KCNN4, KCNS1, KCTD16, KCTD6, KDSR, KIF14, KIF15, KIF18B, KIF20A, KIF26B, KIF2C, KIF3C, KLC4, KLF4, KLHDC7B, KNG1, KNL1, KNSTRN, KRT14, KRT16, KRT80, KRT81, KRT83, KRT86, KSR1, LAMA4, LAMB3, LAMP3, LARP6, LBH, LBR, LDAF1, LEMD2, LETM2, LFNG, LHFPL5, LIF, LIN9, LIPA, LMNB1, LONRF2, LOXL2, LRFN1, LRP11, LRP6, LRRC49, LRRN1, LRRN3, LSM3, LSM6, LTBP2, LTBP4, LURAP1L, LUZP2, MAD2L1, MANF, MAP1LC3B, MAP2K6, MAP3K5, MAP3K6, MAP3K7CL, MATN2, MDGA2, MELTF, MEP1A, METAP2, METTL27, MICAL1, MID2, MIS18A, MIX23, MLPH, MMP7, MND1, MORC4, MORN4, MOV10L1, MPC2, MPP2, MRC2, MRPL11, MRPL16, MRPL57, MSRB3, MTCH2, MTHFD1L, MTHFD2, MTTP, MVP, MYH10, MYL9, MYO5A, MYOF, NAA50, NADK2, NAGK, NAT1, NAT8, NBL1, NCALD, NCAPD3, NCAPG, NCAPG2, NCR3LG1, NDC1, NDRG4, NEBL, NEIL3, NELL2, NEURL1B, NFE2L1, NFKBID, NIBAN1, NIBAN2, NID1, NME4, NOD1, NPC1L1, NPHP1, NPY4R, NSL1, NTN1, NTN4, NTS, NUCB2, NUDT1, NUDT7, NUMBL, NUP153, NUP50, NUPR1, NUSAP1, OCA2, OCEL1, OIP5, OLFML2A, OLFML2B, OLFML3, OPTN, ORAI2, ORC6, ORM2, OSR2, OXCT1, P3H3, P4HA3, PAH, PAK5, PAPSS2, PAQR9, PARD6G, PARP1, PAX6, PBK, PCED1B, PCK2, PCLAF, PCNX2, PCOLCE2, PDE4B, PDK2, PDK3, PDLIM7, PDXK, PDZD7, PEAR1, PFKP, PGM2L1, PHC1, PHETA1, PHGDH, PHLDA3, PIERCE2, PIK3R3, PIM1, PIMREG, PIP5K1A, PKD1, PLA2G12B, PLA2G4C, PLAAT4, PLAU, PLAUR, PLB1, PLCB2, PLCD1, PLCD3, PLCXD3, PLD5, PLEKHA2, PLEKHG4, PLEKHG5, PLK1, PLXDC2, PLXNA3, PLXNB3, PNMA2, PNMA3, POLA2, POLQ, POLR2A, POP1, PPARA, PPIH, PPM1E, PPM1N, PPP1R14A, PPP1R15A, PPP1R18, PPP1R1A, PRC1, PRDM8, PRDX1, PRKAB1, PRNP, PRPF3, PSMD6, PSORS1C1, PSRC1, PTGDR2, PTGFR, PTTG1, PXDC1, PYCR1, QPCT, QSOX1, QTRT2, RAB11FIP5, RAB20, RAB31, RABAC1, RAMP1, RAP2B, RASGRP1, RASGRP3, RBM24, RBP4, RETSAT, RFC3, RGCC, RGS2, RHBG, RHOC, RIDA, RILP, RIMKLA, RMI1, RND1, RNF19B, RNF41, ROR1, RPA3, RPL24, RRAGD, RRAS, RRP15, RSPH3, RUNX1, S100A2, S100A6, SACK1D, SALL1, SALL2, SAXO4, SCML1, SCML2, SEC14L2, SERINC3, SERPINA10, SERPINA7, SERPINB6, SERPIND1, SEZ6L2, SFXN3, SGMS2, SGO1, SGPL1, SH2B3, SH3BP2, SH3RF2, SHCBP1, SHMT2, SIM1, SIM2, SKA1, SKA2, SKP2, SLC19A2, SLC1A4, SLC1A5, SLC22A25, SLC22A4, SLC22A9, SLC25A12, SLC25A15, SLC26A2, SLC2A1, SLC30A10, SLC30A4, SLC38A5, SLC41A2, SLC6A11, SLC6A9, SLC7A11, SLFN5, SLITRK6, SMARCA1, SMARCA2, SMC4, SMURF1, SNRPE, SNRPF, SNX10, SOCS3, SOSTDC1, SP100, SP140L, SP4, SP8, SPAG9, SPARC, SPATA20, SPC24, SPDL1, SPEG, SPIRE1, SPMAP2L, SPTLC2, SPX, SRC, ST3GAL6, ST6GALNAC2, ST6GALNAC3, STAM2, STAMBPL1, STC2, STIL, STING1, STIP1, STK10, STPG1, STX11, STX1A, STYK1, SULT1B1, SULT2A1, SVIL, SYN3, SYNGAP1, SYTL1, TACC2, TAF1A, TAFA4, TAGLN, TAP1, TBXA2R, TCN2, TCP11L2, TEC, TEP1, TGFB1I1, THBS3, THEM4, THSD1, TICRR, TIMP1, TIMP2, TIPARP, TIPE1, TMEM154, TMEM243, TMEM267, TMEM268, TMEM54, TMEM63B, TMEM65, TMEM92, TMOD2, TMPO, TMPRSS6, TNFRSF10C, TOMM70, TOP2A, TP53BP2, TRAF3IP2, TRAF5, TRAIP, TRIB3, TRIM38, TRIM7, TRIM71, TRMT10C, TRPC3, TRPV2, TSC22D3, TSLP, TSPAN1, TSPAN5, TSPO, TTC39B, TTPA, TUBE1, U2SURP, UBE2G1, UBE2T, UBP1, UCN2, UMPS, UNKL, USF3, USP13, USP54, VDAC3, VLDLR, VSNL1, WASHC3, WDCP, WDR13, WHR1, WNT5B, XIAP, XPOT, XRCC2, YIF1B, YIPF3, ZBTB16, ZDHHC8, ZFHX4, ZFP69B, ZG16, ZG16B, ZIC2, ZNF101, ZNF281, ZNF462, ZNF519, ZNF714, ZPLD1, ZSCAN26
